Paper: PMC4745681
Source: Rummagene, which extracts columns of genes from supplementary tables. Genes are given as human symbols even where the study used another organism, and not in the table's order.

Column: oncotarget-06-28621.nxml--Gene_ID
Caption: of a variety of inhibitory costimulatory molecules on DCs can induce T regulatory cells [**1**]  A list of 12 genes with expression changes in DCs activated with PDGF and meeting the criteria of p < 0.05 (student's t-test), FDR < 5%, and fold change ≥ 1.25UGT2B28GJA8G6PC2CLEC2AACTN3TAAR9GJC3SNAP25CAV1SYCE2TPD52L1
Genes (11): GJA8, GJC3, CLEC2A, CAV1, ACTN3, UGT2B28, G6PC2, SNAP25, TPD52L1, TAAR9, SYCE2
